Paper: PMC3299332
Gene lists read by software from the paper's tables and supplementary files (Rummagene). Names were converted to human gene symbols, whatever the organism studied; row order is not kept.

Column: CFG2012-164690.nxml--Annotation
Caption: genes identified and the distribution across cyanobacterial strains in this study were listed in **Table 2**  List of putative ccd genes identified across 37 cyanobacterial in this paperRPELSDBCDHPCONCE
Genes (5): AQP1, DNASE1L3, HP, RPE, CYP4V2
